Source: Rummagene, which extracts columns of genes from supplementary tables. Genes are given as human symbols even where the study used another organism, and not in the table's order.

Genes (18): CD14, BCAS1, CNN1, ACTA2, ALDH1A1, CLDN4, BCL2L14, AIFM3, EDN1, CTSE, APOC2, CP, ENTPD3, CCL2, ACTG2, CAPG, COL27A1, CPE
Column: mmr-18-03-2651.nxml--Gene
Caption: number of up-regulated or down-regulated DEGs in Set 2. Detailed information was listed in **Table II**  Chemical-target gene interaction networkRGS16RHOUS100A6SAA2SAMD5SDC1SERPINA3NSLC16A3SLC17A3SLC39A4SPP1TACSTD2TAGLNTGFB3THBS1TIMP1TRPV6TUBB2BUCHL1UPK3A

Genes (20): EREG, LOX, IGFBP1, LCN2, PAK3, FOXQ1, ITGA11, GDF15, FOXA1, MFAP5, IGFBP6, MMP3, MMP7, FGB, PLAUR, GPR87, LTBP2, MDK, MGST2, OSMR
Column: mmr-18-03-2651.nxml--Gene_1

Genes (19): SDC1, SAA2, TAGLN, SLC39A4, TIMP1, TRPV6, SPP1, UPK3A, TGFB3, TUBB2B, S100A6, TACSTD2, THBS1, RHOU, RGS16, UCHL1, SAMD5, SLC17A3, SLC16A3
Column: mmr-18-03-2651.nxml--Gene_2

Paper: PMC6102731
